Gene lists read by software from the paper's tables and supplementary files (Rummagene). Names were converted to human gene symbols, whatever the organism studied; row order is not kept.

Genes (1398): MARS1, EIF3B, CCT5, SND1, KRT14, IL12RB1, CDK13, DNM1L, SEPTIN9, CD59, EHD3, RSU1, MYOF, GNA11, PAICS, ERLIN2, FLNB, SEPTIN14, HLA-E, LAMP1, PPFIA2, ERAP1, RPS17, PPIA, AP2M1, COX6B1, CDK6, HTRA1, YWHAZ, OTUB1, CPNE4, SPCS2, CRMP1, LDHA, GOT1, P4HB, MGST1, STRAP, EIF3F, TUBB6, PSMD2, PRKAR2A, MYH9, TWF1, MYL1, ATP5PF, TUBA4A, MYADM, ADH5, PGAM1, ZNHIT2, TXNDC17, FKBP2, USP29, KRT8, PTGR1, CNN1, COL6A5, SEC31A, CYB5A, CRKL, RNF216, LMNB2, KRT28, RNH1, RACK1, MXRA5, IARS1, ADH1A, CRYAB, SEC23B, RCN3, TUBB2B, NPM1, CTSD, RAB15, ISLR, KTI12, TWF2, ADI1, YARS1, HDLBP, HSPB1, STOML2, RFTN1, SLC16A3, AKR7L, FASN, RHOC, MAP2K2, ARPC4, FUS, CCDC12, IMPA1, KRT5, PSMD3, RPL3, SEC24C, TARS1, MYL3, RPS15, PABPC1L, DLST, SEPTIN6, TRIP11, RPLP1, PAFAH1B1, CEP76, NUTF2, CAPNS2, CNPY2, CSTB, GSTM2, KIF20A, STT3B, ATP6V1B1, ATP5F1C, CSDE1, CPNE7, KRT16, SLC25A6, PTGS1, SNRPD3, CNDP2, PHB2, RAD50, PURA, THBS1, ACADVL, BDH2, PARK7, HNRNPH2, PSMB3, G6PD, GNG12, CDK5, IFIH1, TPM2, ACTG1, AHSA1, SELENOM, RTCB, COL5A2, PHGDH, ASPH, TSSK4, ANXA7, MAPK1, GPC6, NAP1L4, PEBP1, OLA1, MATR3, CLTC, BZW1, ANXA6, AP1G1, XRCC6, HEXA, HNRNPM, LYSET, EIF1AD, RECQL, PSME1, HSPA4, DDX1, PEA15, MRPS7, HSP90AA1, CALR, RAB3C, PSMB6, LMCD1, IGF2BP2, XPNPEP3, PPP2R1A, FAM114A1, MVP, RAB2A, PAPSS2, LRRC59, DECR2, SLC25A3, YBX3, GMPR2, MYO15A, COL6A1, NLRP14, HFE, PTK2B, TPP1, GNA13, PRDX6, FUBP1, FHL1, KIF5A, PSMC3, YBX1, SPARC, ERO1A, GNAL, KRT17, CANX, LGALS3, SRP68, ZYX, ACTR3B, HSPA2, RAB1B, TUBB1, ALDH2, VKORC1, EEIG2, RPS3A, APEX1, DNAJB11, ABHD14B, RPS9, NLK, LDHC, PHB1, SRPRB, TUFM, POFUT1, RPS21, ITIH2, RAP1B, TNC, YWHAQ, YTHDC2, SBDS, SLC25A4, CFL2, SNX2, KRT4, VDAC2, SRM, FBLN1, HNRNPAB, SNU13, ENO1, CLMN, WDR87, CD81, CDV3, WARS1, PRRC1, NDUFS8, COTL1, YES1, PTBP1, DNA2, TUBAL3, FSCN1, PSMA6, SRSF3, RARS1, PYCR1, HNRNPA3, KRT76, ATP2B4, PRKCSH, AFP, GNB4, HDGF, ATP5F1A, PTK7, TEX15, PRDX3, PARVA, C12orf57, PSMB2, CALD1, LIMA1, ATP5PD, NARS1, COPA, PPA2, AKR7A2, RPSA, GNAT2, GSPT1, RPL4, PSD4, GDI2, PLS3, H1-5, PFKP, EZR, MCTS1, JADE3, HSPA5, ARL8B, SEPTIN8, TES, VCL, TMED4, PSMC6, CTSA, HSPB6, HM13, ACTC1, RPL30, BPIFA1, PSMA7, P4HA1, APOE, POSTN, RAPGEF1, CLPTM1, KRT19, VTN, SH3BGRL3, PDCD6IP, RANBP1, KRT77, GLUD1, MAP1B, DHCR7, MOGS, SMCO2, ACAT2, SLC25A11, INPP5B, DCN, SRP14, RAB5B, MAP2K5, PYGM, RAB3B, LARS1, SH3BGRL, RPS25, YWHAH, ASMTL, HSPE1, ASAH1, SFXN1, EWSR1, RPN2, CNBP, EIF2S2, FKBP10, EIF3M, ILK, ATIC, CARS1, MAPK15, FABP5, MANF, NPHP4, RPL27, C1orf56, RAB30, AP2B1, SHMT2, DDX6, FBLIM1, MARCKS, CAVIN1, CPNE8, ME1, VWA3B, ZBTB6, RAB8A, RAB18, IQGAP1, IBTK, GBA1, LDHAL6A, CUL4B, TFPI2, SLC25A5, RCN2, CCDC180, RPL6, OSTF1, RPS19, PGRMC1, PSMA3, GARS1, GNPDA2, MAPK3, HEBP1, APRT, SLC1A5, BASP1, TUBB4A, EIF3E, MTDH, EIF2S1, LNPK, DDX4, EIF4H, STIP1, TAGLN, LOXL2, MAK, ALCAM, FCAR, IAH1, PCYOX1, KRT18, EEF1G, ITPRIPL2, PYGL, USO1, TPD52L1, RGS10, RPN1, TMEM43, AKR1C3, HNRNPCL3, VAPA, PDGFRB, PKLR, KDR, HSPH1, PCYT1A, IDH1, CPNE9, KIF5C, ACTA2, UBE2L3, MDH2, ATP6V1A, UTS2, NLRP5, RPL5, ARF5, CTNNA3, SSBP1, PCDHB16, ATP2B1, RPS4Y1, PFN2, TXN, NME2, PLG, HBD, IMPDH2, ARPC2, U2AF2, ARHGDIA, NIBAN1, PLS1, BAZ1A, FLNC, C3, P4HA2, ATP6V1B2, EVPL, ANKHD1, ACAT1, YWHAG, PRDX2, SLC25A24, SAMHD1, TUBB8, CPNE3, CEP250, MDH1, EMC2, KRT2, RPL9, ERGIC1, PSMD6, ANKRD27, PPP1CB, SEC13, PAK2, ARPC3, TRIM25, ATP1A3, YBX2, CNKSR3, PGAM4, SFPQ, KRT7, HMOX1, RAB43, DDAH2, KRT25, RAB1A, PUF60, RUVBL1, COL1A2, CTNNA1, INA, CLTCL1, VARS1, AK1, EEF2, LASP1, P3H3, H2BC12, NAV1, RPL7A, BLK, PCMT1, LCP1, FERMT2, RPS14, DDX5, GART, MINPP1, TM9SF3, SUB1, ERP44, NONO, PIR, TPD52L2, ITGAV, ATP5PO, ITGB5, ZNF408, PDLIM5, PABPC3, PDIA3, SMARCD1, TUBA1B, TPM1, FTL, RCVRN, CIRBP, UBA1, NCLN, CEP15, BAG3, GSTP1, NRBP1, CHCHD3, DYNC1LI2, DECR1, FIS1, H2BC17, NIN, SEC11A, ARF4, VIM, ACSL1, LPP, SERPINF2, RRBP1, HNRNPH3, CAND1, TUBB2A, AHCY, SARS1, SNRPN, GNA12, DRC11, POFUT2, CLIC1, RAB5C, COX11, ANKRD62, SEC61A1, EIF5, COL6A2, DDOST, OSTC, ALDH1L2, CS, RUBCN, ACTA1, APOA1, HBQ1, EEF1B2, NME1, POGLUT3, MYL6, PGD, NUCB2, ANXA5, DYNC1I2, PSMD1, APOL2, RAB14, GDI1, CLIC4, RPL36, NIBAN2, SPTBN1, PSMC4, HSPA1A, RER1, HPRT1, MYL9, RNPEP, GPX1, HNRNPDL, EIF4G1, F2, STT3A, RPS11, BCL2L14, KRT10, PRDX1, PREP, PGM1, S100A11, CTSB, NACA, LXN, EIF6, PARVB, RPL10A, MAPK8, EPRS1, MTAP, PGRMC2, H2AZ1, PRCP, COPG1, FUBP3, EIF5A, ATP5F1D, GRN, UBE2V1, SOD2, COLGALT1, PPIC, MFGE8, FH, SERPINH1, GRHPR, DTX3L, HAUS4, YAP1, MYDGF, ATP2A2, RALA, GNAI1, TIMM13, MYO1C, EIF2S3, ZC3HC1, HBG1, SEPTIN11, SLC25A31, ANPEP, PDIA4, PGK1, XRCC5, AIMP2, ACBD3, RAB39A, NOP58, PGLS, PRPF19, RPL27A, SYNPO2, LMNA, SLC7A5, CNN3, SEC22B, NAMPT, ACTN1, CSRP1, HBA1, RAB2B, KTN1, HSPA1L, MYO9B, TXNL1, HADHA, PCK2, FN1, FAM120A, HLA-A, ARPC5, SERPINB2, IMMT, KRT35, PRPH, SAR1B, SATB2, LMAN2, ADH7, CPOX, ATP12A, GSTO1, HNRNPR, ACTR1A, EIF4A2, SLC3A2, RPL38, GNAI2, NPHP3, NPEPPS, PTGR2, SRSF1, TMED9, TMT1A, PCDHA12, HSP90AB1, HSD17B12, HSD17B10, PBX3, GPX7, XIRP2, PA2G4, RDX, NNMT, C1QBP, RIOX1, TBC1D4, KATNAL2, PSMA2, ACTN2, NOMO1, CRK, RPLP2, VPS26A, ALDH1B1, CKB, ALDH1A3, GAPDH, IPO7, VPS35, COL1A1, FLT3, CCT8, NEFL, TRAIP, STX7, PRMT5, BCAP31, ALDH1L1, A2M, PNP, DLD, NEXN, PCBP3, FSIP1, LYN, HARS1, PMFBP1, HNRNPH1, PCBP2, EIF3D, ENO2, PCBP1, ADH1C, RPL22, RAD23B, TMX1, PLOD1, PFKM, H6PD, ARL8A, KIT, AP2A2, GAPDHS, AP3D1, MAP4, USP14, ARL6IP5, PSMB1, MYH11, GYS1, GLUD2, PGM3, PSMD12, NSF, TAGLN3, CAVIN3, S100A10, PSMD13, SEPTIN2, ENSA, RAB5A, MESD, ELAVL1, PTGIS, CDKL3, AKR1A1, PLIN3, EEF1D, SH3GL1, HNRNPL, GSR, UGP2, FNTA, ATP4A, RPS15A, PPP2R1B, RAB8B, AKAP12, H4C1, UNC5A, MOGAT1, TARDBP, DPYSL3, ALDH9A1, RHOA, SEPTIN10, TBC1D13, RAB7A, RAB6A, G3BP1, SOD1, PDGFRA, P3H1, HEATR9, ESYT2, GFPT1, CBR3, MAT2A, AIMP1, AKR1B1, ACTR3, CUTA, CCDC47, ENO3, REPIN1, PALM, CALM1, SLURP2, ATP5PB, BICD1, CAST, RBM3, EIF4A1, RDH10, NEFM, LIMS1, PZP, RPL11, WDR1, SPTAN1, RPS18, BSG, PRDX4, PABPC1, TECR, PDLIM1, SSR4, FKBP7, PPP2R5D, YWHAE, HSPD1, PLOD2, TKT, CCT4, STOM, PIP4K2B, ANXA4, SUMF2, REV1, NBEAL1, CES1, SETSIP, PPIB, HNRNPA1, FBLN2, LDHAL6B, MYL12B, CHST12, PAPSS1, TIMP1, KIF5B, SSB, VDAC3, SAE1, ARPC1B, COL12A1, ETFA, DES, GPX4, DAD1, PEPD, PSMB5, FARSB, ATOX1, COL5A1, RPS3, IDH2, PSMD14, ZNF107, THY1, ASNS, DDX39B, MRTO4, FERMT3, NIT2, FLT1, CYCS, SH3GLB1, TGM2, PYGB, GLS, LGALS1, NUCLEOLIN, POMZP3, LMF2, GFPT2, APMAP, PRL, FHL2, NT5E, DBN1, PFDN5, CAPN2, EIF3A, DPP7, TFRC, CTNND1, SRSF7, DDX3Y, SNAP91, PSMC5, CENPS, PSAP, ACSL3, AARS1, TIMP3, QARS1, VCAN, COPE, RAN, PDIA6, EEA1, TGFB1I1, CYB5R3, SERPINF1, PROCR, MAGI1, GALNT2, PSMA1, ALB, ATP2A3, SEC63, MAP2K1, ENG, ALDOC, AP2A1, PPIAL4A, POTEJ, SYPL1, NANS, RPL18A, ITGA2, UBE2N, SPTBN4, DUX3, TCP1, HSPA6, TRIP10, RAP1A, RPL18, KARS1, LOX, LTA4H, RO60, ACSL4, RAB39B, RETSAT, MAPRE1, GSN, NAGLU, TPR, GNS, MYH14, PFDN2, RPL32, RPS16, KRT6B, MRC2, CCT2, MTPN, UBA52, GOLGB1, NOP56, ATP2A1, ACTN3, GSTM3, CFAP58, UGDH, GC, SERPINB8, CTPS1, DDT, UCHL1, CCT6B, TXNDC5, SF3A1, BGN, TUBB, GNAT1, SELENBP1, EVPLL, EEF1A2, ILF3, FBN1, CPNE5, ATP5MF, CACNA2D3, KHSRP, PDLIM3, PALLD, ILF2, XPNPEP1, SERPINE2, GPNMB, RUVBL2, DDX39A, PSMC1, RPS4X, NME9, STAT1, BTBD16, RPS28, UBQLN1, PPP1R7, HMGB2, KRT6C, TPI1, PRMT1, SRI, TAF15, UBE2M, NMT1, CTTN, EFEMP2, HP1BP3, EIF3L, ATP2B3, VCP, NEFH, HYOU1, ADH1B, DHX9, LGMN, NAPA, PPA1, SNX3, AKR1C2, PTGES3, ETF1, TLN1, PDLIM4, VAT1, SERBP1, GPI, PMM2, ALDH18A1, PPP2CB, GSTM5, MGLL, KRT20, RPS5, RRAS, AP3B1, DBNL, PSMC2, SLC25A1, KRT13, GNAT3, ALDOA, DCTN2, PGK2, GNAI3, KRT79, CAPN1, HNRNPC, HEXB, RASGEF1B, IPO5, ZNF518A, THBS2, MLEC, CCT7, TAX1BP3, LTF, PLOD3, OAT, PRKRA, RAB11A, HINT2, MAPK9, HEBP2, CTHRC1, DSTN, CMPK1, RPS13, SUGT1, COMT, AK2, HSP90B1, TLN2, FLNA, CPNE1, ACTR2, SCP2, PXN, RAPH1, ZNF814, ANXA2, RPL14, DARS1, LDHB, MT-CO2, GNG2, CWC27, SNTB1, IQSEC1, COPB2, EEF1A1, PDLIM2, YKT6, EXD1, FLT4, RPL8, DSG1, CBR1, PSMA5, TRIM28, SEC23A, GANAB, EPHX1, KRT27, KRT3, RPL24, KPNB1, FKBP1A, CHMP4B, CAV1, MYLK, GNAO1, TUBA1C, RAB4A, CAPNS1, TUBB4B, TEX28, USP5, HNRNPA2B1, RAB3D, TUBB3, NDRG1, TRAP1, DDX3X, GNB1, DPYSL2, RAB10, ARL1, CDK17, RPS10, RESF1, TMEM95, NAP1L1, XPOT, CDK12, DPEP2, FAM53C, ARPC1A, ARHGAP1, FKBP11, YWHAB, GLB1, COL6A3, PSMD4, UGGT1, EHD1, DYNLL1, RAB3GAP2, HNRNPD, CAPZA2, PDXK, SEPTIN7, AFG2A, HLA-B, ANP32A, HSD11B1, TXNRD1, CCDC91, ESD, CKAP4, TNS1, GDF9, CCT3, VDAC1, TUBA3C, PPME1, TPT1, PLEKHA1, PABPC4, TPM3, PHPT1, RPS27A, NAGK, INTS8, HSD17B4, ARF3, FARSA, MGP, NAA10, IKBIP, ITGA5, CCT6A, SURF4, RPS8, TF, TMOD3, GAA, PPP3CB, RPL10, EHD2, HNRNPU, SRP9, KRT24, ARSA, CMAS, PRKAR1A, HK1, CORO1C, ESYT1, MEST, RPL12, PSAT1, IGFBP7, POTEI, ATP1A1, EFEMP1, MSN, NKX3-2, DAZAP1, ACTBL2, ATP1B3, CWF19L1, CPNE6, RPS6, ZAP70, RCN1, MYL6B, RPLP0, TALDO1, GCN1, CTSC, ELOC, EIF4G2, LYPLA1, HSPA4L, NUCB1, TMED10, KRT15, RPGRIP1L, MALRD1, ANXA1, PLIN2, NQO1, CAP1, HADHB, S100A16, MIF, MYH10, TAGLN2, ATP1A2, RPS2, PICALM, HSPA9, NAPB, RPL15, KRT71, ANXA10, SGSH, MTHFD1, GNAS, STIM1, CFL1, CCDC51, LYZ, PSMB7, UAP1, GLRX, MMP2, RTRAF, GNB2, PRAF2, SNX9, REXO2, RPS7, MYLK4, AKR1C1, PDLIM7, HSPA8, LMAN1, ATP1A4, GSS, KRT1, ITGB1, WDFY1, RAB21, PDCD6, DDX50, RAB13, CNN2, PLBD2, CAMK2D, BCAT1, RPL17, GLO1, CAPZB, RPL13A, ANXA11, RTN4, ARCN1, PKM, KRT9, PTGS2, SCARB2, CALU, UFM1, ERP29, CENPE, CRTAP, SSR1, SEC24D, EIF3G, DDX17, FKBP9, CHMP2B, ST13, RPL7, TUBA8, PPP1CA, CDC37, GOT2, CAPZA1, IGF2BP3, PTX3, GORASP2, PFKL, ATL3, RAC1, GPX8, HNRNPF, PSMA4, TFG, ECHS1, RANBP6, RPS24, POTEE, LUC7L2, AP1B1, HCK, CRIP2, C4A, COL3A1, DBI, FYN, CD44, SAR1A, ACTN4, RPL13, SNRPE, BLMH, TM9SF2, RRAS2, CPNE2, GBE1, PSMB4, LAP3, OXSR1, PITPNA, NIPSNAP1, RPL23, PSMD8, TGFBI, FBL, SERPINB6, CDC42, PFN1, RAB23, FBLN5, KRT75, PSMD9, POTEF, PRDX5, SLC75A1, SYNCRIP, ACLY, SNX16, EIF4A3, PSMD11, RPS12, PABPC1L2A, TPM4, HNRNPK, PAFAH1B2, CFLAR, ATP5F1B, ASS1, COPB1, AP2S1, TUBA1A, AK3
Column: 41467_2022_33218_MOESM4_ESM.xlsx-Vis_AD_B-NAME; 41467_2022_33218_MOESM4_ESM.xlsx-Vis_AD_B-NAME_1
Caption: differentially expressed proteins being downregulated (Supplementary Figs. 5a, b, 6a, b and Supplementary Data **1**)  Supplementary Data 1

Genes (1698): PLS1, DES, AKR1C2, GRHPR, CMAS, PPIAL4A, HSPB7, MRPL50, RCVRN, TFG, PABPC1L, KRT34, CAPG, PYGB, ADH7, HSD17B12, IGFBP4, MARS1, RAB33A, IPO7, DUSP12, PURA, ACY1, POLR2A, KLHL8, KRT76, RPLP0, PCBP3, KHSRP, ARL3, CORO1B, FBLN5, SLC9A1, ARL6IP5, GSN, PARVA, CPNE5, XIRP2, GPNMB, GNPDA2, RAB39A, TLN1, KRT36, ANP32A, EEF1A1, PMFBP1, MAP2K5, IMPA1, SLC25A4, PPFIA2, CWF19L1, LAP3, RRAS, ZYX, CRK, STT3A, AKT3, NKX3-2, AP2A1, PDHA2, RPL10A, NLK, PLEKHA1, C4A, HSD17B10, COQ9, PCDHA12, ARPC3, EEF1D, PPP3CB, UNC5A, CILK1, PGRMC1, ARHGDIA, MICAL2, KIT, PCDHB16, PCBP1, CEP76, ARF3, NSFL1C, USP5, TIMP1, EHD1, TUBA4A, YWHAE, TUBA1A, SNRPD1, AKR1D1, LMAN2, NDRG1, PCYT1A, KRT33A, GPC4, PRP4K, APOA1, FBLN2, SSB, HSPD1, SAV1, SLURP2, CNPY2, NR5A2, BSG, AKR1C4, RAB3B, GCN1, CORO1C, NAP1L1, EIF4G2, RPN2, ZBTB6, ESYT1, ARPC4, VTN, AHSG, RAC1, CTSD, KRT4, AHSA1, EHD3, CEP350, ZNHIT2, ILK, KIF3B, MYLK, PSMC4, NDUFS4, ATP6V1A, GC, UBE2L3, ACSL5, SLC25A6, ASH1L, NANS, DPYSL2, SSR4, MAPK9, SRSF3, NFIC, TLN2, HELZ2, ZAP70, ALDH1A1, UTS2, DARS1, PAFAH1B2, ITGAV, FAM184A, RAB1A, ODAD4, MACROH2A1, HYOU1, TOMM22, ACTN1, P4HA1, HMGB2, ASAH1, CTSC, KIF5A, NPEPPS, BCL2L14, NAA10, PTX3, TMED9, ANPEP, SLC25A31, CRMP1, PCK2, EIF3D, DTX3L, RAD50, ELAVL1, HNRNPH2, RPL27A, GARS1, CLMN, ZNF566, RPL13, SLC75A1, HLA-A, FABP4, PDXK, PCMT1, EVPLL, ARF5, NIBAN1, SOD1, CDK17, MYH11, SET, ACADS, PEA15, IPO5, LSS, XPNPEP1, EEA1, SLC25A5, FLT1, RPL13A, PSMD9, EIF4A1, H2BC13, HNRNPUL2, TPI1, MT-CO2, AP3M2, UQCRC2, NARS1, WDR87, HBA1, TTC5, KIF3C, LAMP1, RUVBL2, RPL10, TBC1D4, PLIN4, TUBAL3, H3C1, PDHB, RHOB, FARS2, KRT16, RPS21, TECR, PNP, PARVB, HNRNPA2B1, IDH2, S100A4, RAC3, TMED10, SRSF8, KRT83, SGSH, HNRNPR, ANXA5, FGFR2, FN1, CEP250, CYCS, A2M, RPS28, H2BC17, IFIH1, PSMC1, GMFB, FBN1, GSR, KDR, SAMHD1, MYL6, NDUFV1, MBP, RPL8, H4C1, IFI35, CNN3, PAFAH1B1, OSTC, CDKL3, OAT, SPTBN4, SLC25A3, FLNA, TPR, ENO2, TSSK4, PHB2, PSMD12, CD36, RPL27, VDAC1, PPP1R9B, VIM, PPP3CC, KRT2, GLS, LNPK, WDR70, HSPA9, TF, RPL17, TES, CFL2, CPNE7, ECH1, GFPT1, ATP4A, PCYOX1, YBX3, CPNE4, RHOA, SGTA, TIMP3, PAPSS1, CCT7, PGD, VDAC2, PPP1CC, PDHA1, RSL1D1, FLNB, KRT14, PRKAR1A, NAPA, LTA4H, LOX, PGM1, CHID1, YWHAB, KRT82, WDR1, DSTN, GPD1, PABPC3, SCARB2, CHCHD3, HLA-C, H2AZ1, SRP68, CAPN1, MYL3, NOMO1, CAPZA2, KRT79, ATP5F1D, MAOA, PA2G4, DDX5, PRKRA, PRCP, SERBP1, C3, PSMB7, PTGES3, VARS1, ANXA10, TKT, RAB3GAP2, FKBP15, GNS, SUCLG2, PPA1, FUBP1, CPNE6, EIF1AD, PGAM1, RPS7, RAB15, PSMD6, CCT6A, TUBB, DDX1, RPS6KA3, ECHDC1, BANF1, ACTR1A, CDK3, MYL1, PREP, PLIN2, FAF2, RAP1B, HSPA4, KRT19, RPS27, KRT8, SNTB1, KRT75, VPS11, HADHB, PLA2G7, SLC1A5, CALR, RPL32, PHGDH, KRT10, PCBP2, SRSF7, HM13, PGLS, HSPA1A, ACSL1, GPD2, TXN, USP29, HK2, IFI16, CLIC1, ACO2, RPL14, NDUFA5, LOXL2, PPP2CA, NIT2, GALK1, ESD, DLST, NQO1, FABP5, GRN, FBL, NUCB1, YWHAG, AHCY, CANX, GDI1, MYO15B, EIF6, NLRP14, POLI, SAMD15, PGK2, TNC, MYH10, GAPDHS, MXRA5, PSMD14, COX6B1, LTF, PZP, HSDL2, DDOST, KRT28, KRT9, SYNDIG1, STIM1, ANKRD1, CCT5, PSMD11, COX11, STRBP, APMAP, UFM1, EIF5A, SEPTIN14, PSME1, ACSS2, SNAP91, SFN, AKR1C3, C1QBP, EFEMP1, VKORC1L1, TUBA1C, ATP2A3, GLRX, NUCB2, USP14, HLA-B, TXNDC5, PCNA, CDC37, ALDOC, PDIA6, VPS4B, SRPRB, VPS35, ITGA2, EPHX1, SFXN1, GPC6, CLIC4, ANGPT2, ELOC, RAB10, SRI, GSPT1, CENPE, ERAP1, RBP4, HNRNPA3, ERP44, CAST, SLC25A11, C12orf57, EPRS1, NAPB, PSMC3, ARID1A, ITGB5, GPI, UBE2N, TUBA8, DSG1, ADD3, MINPP1, HSPA1L, ETFA, MYO15A, YARS1, RPA3, LOC102724023, HNRNPU, SERPINB6, PRXL2A, HNRNPCL1, DECR2, IMPDH2, RAB14, AOC3, ATIC, DDX17, SYPL1, RPL6, CAPZB, GNB2, CTNNA2, PC, MYADM, PLIN1, CPNE1, ZNF814, THBS1, SAE1, FKBP1A, RPL30, GBA1, PCSK1, SLC7A5, CPM, PFKM, HK1, RUBCN, LGALS1, HSP90B1, SLC25A24, HIBADH, NPHP4, STOML3, MYL6B, PPIA, THBS2, MYO1C, RAB8A, UBQLN1, SIRPB1, RAB5C, KRT84, SERPINF2, PRRC1, PTGIS, NOP58, RPL18A, ADIRF, NAMPT, TAGLN, NDUFB10, CUTA, TPM3, SEC61A1, NONO, EZR, NBEAL1, AK2, CALML3, EHD2, LYPLA1, LAMC1, P3H1, TAGLN3, PSMD5, VAPA, COL12A1, ITPRIPL2, IKZF3, ISOC2, PSMC5, FTL, DYNC1I2, AP2B1, HNRNPD, HSPB1, RTN4, ANXA4, RBMXL2, MAOB, ILF2, RETSAT, F2, PHB1, RAB3A, AKAP12, ACTR3B, PALM2AKAP2, ADH1A, IARS1, SH3BGRL, ACACB, SSBP1, LDHA, NME9, APOE, PYCR1, FSCN1, BLMH, USO1, DPYSL3, PRDX5, SEPTIN11, RAB39B, ATP5PB, MGST1, GNAI2, ANKRD62, GSTM1, COL6A1, FKBP10, POTEB3, RPLP1, RECQL, TUBA3C, PFN1, FHL2, DDX3Y, HBG1, PRPF19, PSMC6, ATP2A1, IPMK, KRT35, HSPA4L, YWHAZ, SERPINB2, RALY, YES1, GNB1, KRT85, COL1A2, MATR3, INA, AIFM1, CDK4, SEC23B, EEIG2, PRMT5, SERPINE1, SMARCD1, MYL12B, CNDP2, ERO1A, PRAF2, HSPA5, RAB2A, RPS9, P3H3, PABPC1, SH3GL2, BZW1, CD81, DHCR7, HSPA8, RTCB, RPS4Y1, HBQ1, KIF20A, PIM1, GNAI1, SUCLA2, ARHGAP1, HSPA2, LMF2, SYNPO2, H1-5, STOML2, MTAP, VAT1, PDCD6, CTNNA3, GNB4, CALU, RPL18, STOM, MYOF, RAB5B, TRAP1, LSM7, KRT6B, EIF3L, PALLD, EIF3A, KRT20, SAR1B, GLUD2, AP2S1, RAB3D, ITGB1, INPP5B, CCT4, SLC25A1, SEC24D, IQSEC1, HKDC1, HMOX1, EFEMP2, PDGFRB, COL1A1, SNRPB, KALRN, PRDX1, KRT24, DYNLL1, HARS1, YWHAH, CEP15, TFPI2, ASPH, RNASE7, ATP6V1B2, MTCH2, EVPL, GLO1, GDF9, LCK, DYNC1LI2, CNN1, RPS14, TTLL7, ALDH2, PFDN5, PSMA7, PFDN2, PSMB1, RPS24, CSDE1, RSU1, ARPC1A, CSTB, NME1, NIBAN2, AOX1, TRAK2, LIMA1, PTGS1, PAICS, ZNF107, HNRNPA1, CAVIN3, TMT1A, ARPIN, PPIC, EIF3M, OTUB1, ACO1, NEFL, MYH14, PEBP1, ANXA2, DAZAP1, TUBB8B, PDIA3, NSF, RAB12, CTPS1, RPS19, RPS5, SF3A1, S100A10, GNA12, DPP7, FAM53C, NAP1L4, FBLN1, CD47, DNM1L, FAM114A1, PSAP, PSMB6, MAPK8, YWHAQ, CPOX, CAMK2G, NUTF2, EIF4H, TPP1, CUL4B, EIF2S2, LETM1, CTTN, ACTBL2, STRAP, ACTG1, RPL3, SEC23A, EIF4A2, SEPTIN10, ITGA5, ATP2B4, MAT2A, SEPTIN7, SRSF9, TGM2, CAND1, EEF1A2, PTGS2, CCDC47, CLPTM1, CAMK2B, PSMB4, CLIC2, ATP5F1B, MYDGF, TUBA1B, SPMIP5, POFUT1, PGK1, SNRPE, DDT, G6PD, TUBB6, SEPTIN8, ACSL6, POTEI, KRT6C, REV1, TUBB4A, RACK1, RAB13, RPS18, PPA2, PGRMC2, KRT15, PSMC2, TWF2, VCAN, PSMA8, MPND, PPP1CA, CSRP1, SAC3D1, TPD52L1, SELENBP1, KRT86, LIMS1, TOMM70, SND1, FLYWCH1, EIF5, NAGLU, ATP1A3, ETF1, FKBP11, IL12RB1, RPL4, RAB35, HDGF, GNAO1, TUBB1, MSN, GYS1, MAK, APPL2, COXFA4, RAPGEF1, ARSA, TBC1D13, LGMN, PRDX3, FHL1, SSR1, REXO2, RPL36, SNX1, DDX3X, RER1, GPD1L, RAB4A, RPS6, KTI12, CPNE9, ME1, CCT6B, NPHP3, CD59, ACTA2, SEC13, CDC42, FGR, STX7, YKT6, UGP2, SEPTIN2, KIF5C, ENO3, ARL8B, ACTR2, KRT71, ATP2B1, CAT, TEX15, TARDBP, MVP, GSTM2, ATP1A1, CORO1A, CYP2C9, METTL4, THY1, MAP1B, PSMA4, RDX, UBA52, FBLIM1, RAB8B, ALB, COL3A1, CDV3, ACBD3, HEATR3, PPP1CB, PIP4K2B, EMC2, LUC7L2, STIP1, RNH1, HEBP1, PABPC4, RAB11A, MAPK15, PFKL, CCDC51, TMOD3, ATP5F1C, CRTAP, PAIP1, SPARC, CBR3, ETFB, BCAT1, CAPZA1, SRM, SUB1, ATP5PO, MYLK3, DDX39B, CTNNA1, BLVRA, CAMK2D, NEXN, PLOD2, EEF1G, CCT3, ATL3, MYO9B, HMGB1, COPB1, HEATR9, TAGLN2, CFLAR, UBA1, PSMB5, AP1B1, NPM1, ACTN4, CDK12, FUBP3, RPL23, GNAT1, SH3GL1, QARS1, SRSF2, COL5A1, TFRC, MX2, EMILIN1, GAPDH, ATP5PD, PLG, KRT81, GLCE, HOXD9, PSMA6, EPDR1, RRAGB, ALDH9A1, XPOT, ACADVL, DCLK1, RO60, CD44, KRT17, ADH1B, BTBD16, COLGALT1, XRCC6, ALDH1A3, CYP26B1, RPL38, CBX3, GAA, RASA3, RPS25, KRT3, SEPTIN9, CDK6, NEK1, CS, RPS27A, MFGE8, SURF4, NME2, RCN2, SRA1, PSMD2, VCP, PDLIM2, KCTD12, RAB7A, TMX1, NT5E, GNAT3, EIF3F, NDUFS3, TGFB1I1, EEF1B2, VCL, GOT1, GOLGB1, CIRBP, LRWD1, ATP2B3, PALM, DTX2, HSD17B4, FERMT2, EIF3G, PCYT1B, CES1, RAB30, THAP11, COPE, MYL5, ZNF408, SATB2, PRKG1, PRKAR2A, AKR7L, PLPP3, ENG, SDHB, TPT1, IDH1, EPB41L3, RANBP1, SH3GLB1, SEC11A, PSMD13, PPIB, U2AF2, ZSCAN5B, CDK9, LDHAL6A, DECR1, MRC2, AP3B1, UGDH, IARS2, PSD4, ALDH1B1, GLOD4, HNRNPM, ANXA1, RRAS2, RPS15, CNKSR3, VPS26A, HINT1, RPN1, AIMP2, RPS15A, ARMH3, RPS11, ACOT1, RPL22, PSMA2, PSME2, KRTAP2-2, TUBA4B, CAVIN1, OXSR1, PDCD6IP, RHOC, RNPEP, NUCLEOLIN, PICALM, DNAJB11, UAP1, MTDH, UGGT1, GM2A, TUFM, PRKCSH, FLT3, MDH2, AHCYL2, PRDX4, ARL8A, REPIN1, HSPE1, RPGRIP1L, FLT4, TPM4, SNRPD3, TUT4, RAB21, HSPA6, LDHAL6B, FARSB, HSPH1, SARS1, ATP1A4, RALA, POGLUT3, CKB, HBB, NEFH, SCP2, EXD1, MAPK1, PEPD, UBE2V2, EIF2S3, PSMA1, KIF5B, SELENOM, SOD2, PPME1, NOP56, RPSA, PPP2R1B, PRDX2, RPL5, TM9SF2, SRP9, RDH10, TGFBI, AK1, GANAB, PYGM, INTS8, PSMA5, RABGAP1L, ACLY, RPS13, DRC11, UBE2M, YBX2, RPL7, CAPNS1, TALDO1, RAB1B, RAP1A, HSPB6, RPL11, SERPINC1, PRMT1, H2AC4, CAPRIN1, COPB2, RAD23B, RPS10, PFKP, CYBRD1, ADI1, KRT77, ATP6V1B1, MAPK3, RGS10, IBTK, TIMM13, DCTN2, PRKAR2B, CLTCL1, ASNS, CD248, IMMT, SDHA, GFPT2, HNRNPF, MESD, LZTS1, RPL7A, BLK, PLIN3, OGDH, CYB5R3, APEX1, GSTM5, ALDH7A1, UCHL1, RAB2B, AIMP1, RPS4X, HMGA2, POSTN, FGFR1, CNBP, IGFBP7, NMT1, FKBP9, AK3, ATP1A2, CPNE8, HEBP2, SEC31A, PPP2R5D, MOGS, KRT33B, SPTAN1, ZC3HC1, MLEC, DBI, COMT, MARCKS, ALDH3A2, SNX16, RBMX, ALDH18A1, AKR7A2, STAT1, CFAP58, PRPH, SFPQ, PROP1, RPL35, CDK5, TARS1, APRT, ST13, PSMA3, ATP5MF, CAVIN2, JADE3, HAUS4, EIF4G1, EEF2, LAMTOR5, DLAT, ASS1, CKAP4, SUGT1, IAH1, OXCT1, H2BC1, ANXA7, CTSA, BAG3, TAF15, RAB6B, TPM2, ACSL3, GBP1, RPL19, H1-4, PUF60, HEXA, SHMT2, CDYL, PDLIM1, ALDH1L2, NEFM, ADD1, TM9SF3, GPX1, NPNT, IGF2BP3, RCC1, CPNE3, ATP5PF, RAB18, ATP12A, TRIP10, POR, ACSL4, EIF3E, EWSR1, SUMF2, CCT8, MOGAT1, ALDOA, NDUFS8, RARS1, COPA, UBE2I, GNAT2, LIPE, KTN1, ERP29, BAG2, FGFR4, MDH1, RPS16, PSMB2, UBAP2L, RCN1, ERGIC1, CALD1, RWDD4, GNA13, SYNCRIP, HEXB, BKGD, CRNN, SERPINA7, TXNDC17, CMPK1, PTBP1, WARS1, HADHA, MYLK4, GMFG, DHDH, PPP1R7, HNRNPH3, ACTR1B, TUBB4B, DDX39A, CALM1, LDHC, PLOD3, CAV1, ANKRD13B, CKM, PDIA4, UHRF1, VWA3B, NDUFS1, DDX6, RPS8, ITIH2, FKBP2, FSIP1, KRT31, PITPNB, KRT25, ADH4, RAB43, PDLIM7, ACTN3, PLS3, MAPRE1, ATOX1, HADH, AP3D1, TNS1, HNRNPAB, CDC14A, SNRNP70, KRT7, ACOT2, ESYT2, HTRA1, LMAN1, CNN2, FAM120A, AKR1B1, LRRC59, GSTO1, SYCP2L, CPPED1, HNRNPCL3, LYZ, ERLIN1, CAP1, RUVBL1, MCTS1, PSAT1, GPX7, COMP, IQGAP1, GLUL, HFE, COTL1, CTSL, SERPINH1, RAPH1, TPM1, EDEM3, BZW2, GBE1, SAR1A, CCT2, DIRAS3, YBX1, XRCC5, ARPC2, ANXA11, ANKRD27, RIOX1, SETBP1, MRTO4, SPTBN1, MAP4, ADIPOQ, SQOR, RNF216, BCAP31, NLRP5, NACA, PPARGC1A, TUBB3, AP2M1, FIS1, GNAS, CPNE2, PKM, HSD11B1, P4HA2, ETNK2, CARS1, PGAM4, POTEJ, PKLR, AFP, FLNC, COPS4, YTHDC2, PLOD1, PLBD2, COPG1, RPL15, HLA-E, GLB1, RAB23, GSTM3, CHAMP1, TXNRD1, MIF, NAV1, LPP, RTRAF, POTEE, CDK13, PLA2G2A, NSUN2, STT3B, LDHB, ATP5F1A, ADH5, FH, ACAA2, ARCN1, DPP4, EIF4A3, COL6A3, SNX2, RPL9, CFAP74, RAB6A, ASMTL, COX4I2, GNA11, LMNA, LASP1, RCN3, NDUFA9, UBE2V1, PXN, SERPINF1, AP2A2, BPIFA1, TMED4, GMPR2, RPL12, CSE1L, TWF1, KRT6A, BAZ1A, ERLIN2, LRPPRC, PTPN12, HBD, HNRNPH1, SPCS2, ATP1B3, PITPNA, SERPINB8, IKBIP, AARS1, SEC22B, GLUD1, SEPTIN6, UNC79, RRBP1, SEC63, CTSZ, ARPC1B, ALCAM, NNMT, RALYL, ADH1C, GNAL, GALNT2, TRAIP, DBN1, HCK, HNRNPL, FYN, TPD52L2, FUS, BICD1, LYN, GSTP1, COL6A5, PABPC1L2A, MME, ACSF2, AKR1C1, GNAI3, PSMD3, IGF2BP2, FARSA, EIF3B, HBE1, RESF1, RASGEF1B, MANF, SRSF1, TUBB2A, FKBP14, KRT1, LXN, SH3BGRL3, MAGI1, CCDC12, CRYAB, RAB5A, KRT5, LCP1, DDAH2, DHX9, OSTF1, CTHRC1, ACTN2, ATP2A2, CTNNB1, CADM3, G3BP1, DNA2, PAPSS2, RBM3, CLTC, PTK7, APOL2, DBNL, HSP90AA1, DLD, HDLBP, MYH9, HNRNPC, PARK7, AKR1A1, TRIM25, TMEM43, GART, FERMT3, NDUFV2, PPP2R2B, RANBP6, FGFR3, RFTN1, HP1BP3, KRT27, ECHS1, RBM8A, ARPC5, TBCA, ERCC6, TCP1, GSTK1, PPP2R1A, SNU13, ZSCAN5A, CCDC91, RAB4B, PDLIM4, SERPINB1, SETSIP, FKBP7, CFL1, PTK2B, LTBP2, KARS1, KRT18, CAPN2, NUP188, CACNA2D3, PLAA, MMP2, SLC3A2, AFG2A, ACTR3, ILF3, PDLIM5, LGALS3, TXNRD2, ACTA1, PYCARD, FCAR, RPS3A, PSMB3, LYSET, SNX9, RAN, CBR1, ISLR, PFN2, LMCD1, HNRNPDL, BASP1, BST1, TRIP11, ABHD14B, LMNB1, CHRNA5, ACTC1, DDX4, H6PD, RAB3C, SRSF10, NAGK, KRTAP4-3, KRT13, H3-7, PTGR1, YAP1, NSDHL, FASN, SFXN3, COL5A2, RPS17, TXNL1, KPNB1, GNG12, POMZP3, UQCRC1, ALDH1L1, CCAR2, PRDX6, SMC1B, MAP2K1, ARF4, PARVG, PAK2, XPNPEP3, RPS3, PICK1, RPLP2, POTEF, ANXA6, RAB20, HPRT1, MAP2K2, DAD1, LMNB2, TUBB8, CYB5A, SYT1, MALRD1, PGM3, PYGL, GDI2, KATNAL2, MTHFD1, PBX3, P4HB, VDAC3, ACAT1, HSP90AB1, SNX3, GORASP2, NRBP1, CCDC180, S100A11, RPL24, ENO1, RPS12, PSMD1, OLA1, HNRNPK, GOT2, PSMD8, APOM, NIN, TRIM28, ACACA, CTNND1, EIF2S1, PDGFRA, COL6A2, MYL9, CAPNS2, CTSB, LARS1, GPX8, RPS2
Column: 41467_2022_33218_MOESM4_ESM.xlsx-Sub_AD_B-NAME; 41467_2022_33218_MOESM4_ESM.xlsx-Sub_AD_B-NAME_1
Caption: differentially expressed proteins being downregulated (Supplementary Figs. 5a, b, 6a, b and Supplementary Data **1**)  Supplementary Data 1

Paper: PMC9521555 (part 1 of 2)
